Paper: PMC10647220
Source: Rummagene, which extracts columns of genes from supplementary tables. Genes are given as human symbols even where the study used another organism, and not in the table's order.

Column: ijms-24-15984.nxml--TF
Caption: model, we showed the 10 most significant markers, with 24 of them not overlapping (**Table 1**)  The exome-wide association study analysis of IgAN patients and control groupsAdditivePRAG1ZNF787TRBV5-4TENM3PIM1CYTH2MISP3EOMESFBXO27SH3PXD2ADominantSREBF1PRTN3AMACRCHRNA3RecessiveUBR3PKD1L1DNAH11CIAO2ATRMT9BMDN1PIEZO2OR10G6PWP2BAIAP2
Genes (17): E2F1, ELF1, EN1, ESRRA, GATA2, GATA3, JUN, LEF1, MYC, PITX2, RAD21, REST, SETDB1, SOX10, TFAP2A, VDR, ZNF143
